Source: Rummagene, which extracts columns of genes from supplementary tables. Genes are given as human symbols even where the study used another organism, and not in the table's order.

Genes (7): ELAVL4, FLT1, FLT4, HIF1A, KDR, VEGFA, VEGFC
Column: 1753-6561-5-S9-S4.nxml--Gene
Caption: Table **5**  Marginal posterior probability for Q1-associated genesARBTELAVL4FLT1FLT4HIF1AH1F3AKDRVEGFAVEGFCNon-Q1False-positive discovery rate

Paper: PMC3287876
